Source: Rummagene, which extracts columns of genes from supplementary tables. Genes are given as human symbols even where the study used another organism, and not in the table's order.

Genes (15): IGF1R IGF2 CDKN1B HNF1A CDKN2A CENPA IRS2 ID3 TCF7L2 CDKN2B IGF1 INSR EML4 IRS1 CCND2
Column: MOL2-16-319-s002.doc-0-Gene
Caption: in NGS and targeting 523 cancer‐relevant genes (the complete list is reported in Fig. **S1**)  Table S1. Connections between genes involved in colorectal cancer and T2D (Type 2 diabetes) analyzed by TrisghtOncology 500  Click here for additional data file

Paper: PMC8763648
